Source: Rummagene, which extracts columns of genes from supplementary tables. Genes are given as human symbols even where the study used another organism, and not in the table's order.

Genes (524): PNKD, VPS18, ATP6AP1, PFN2, ADAM23, KCNH1, AVP, SYNGR1, BSN, PTPRN2, STX7, CLTA, GRIA3, APH1A, CDK5R1, NAPB, RABEP1, FBXO45, DMXL2, HSPA8, RPS24, SLC18A2, RAB3C, CDH2, VTI1A, CALB1, NPY1R, RPH3A, FMR1, ATP6AP2, AP1G1, GRP, RPL24, L1CAM, VAMP3, RPS6, DNM3, HTR1A, NPY, GNAI2, CACNA1B, NEFM, RPL32, SCAMP1, GRIN3B, PSEN1, RPL34, CANX, GAD2, RPL8, RAB11B, ATP6V1E1, WLS, GRM3, FLOT1, RPL28, CASKIN1, PLAT, CNR1, RAB35, DRD2, SLC6A11, RPL7A, LPAR2, WDR7, PTN, ADRB2, RTN3, AP3D1, VPS35, SLC6A7, CTBP2, RPS10, RPL36, APBB1, STX16, SLC2A4, C1QBP, P2RY2, KCNC4, ITGA3, FLOT2, VPS11, KCNJ9, GABBR1, SCN10A, SYN3, ATP6V1A, ATG9A, SNAP29, SLC29A1, CNTNAP4, RPL26, ARHGAP44, CSNK2B, STXBP5L, RPL27A, VAC14, SYNPR, SYT12, PRRT2, GRK3, GRIN1, NPY2R, ITPR1, ATP2B1, PPFIA3, SCN1A, BDNF, DRD5, SYT10, NTNG1, KCNA4, KCNC1, BACE1, NECAP1, CACNB4, ACTG1, GABRB2, GABRA5, GRIA4, RPL23A, CTBP1, CACNA1E, ADRA2A, HNRNPAB, DOC2B, PPFIA2, CTNNA2, OPRM1, GRM4, SNCB, EFNB1, MARCKS, RPL14, ATP6V0A4, KCNMA1, CAMK2A, SCN8A, IQSEC2, ARFGAP3, HTR7, PPP3CC, RPS11, EPHA3, SEPTIN8, RPL6, VDAC1, ARF6, UNC13B, LRFN3, VPS33B, SYT7, GABRA3, APP, AAK1, RPL35, GRIK4, RPS14, PRKACA, CADM1, YWHAH, PICK1, ANO2, SYT5, ATP6V1G1, VAMP7, ROGDI, PSENEN, CACNA2D1, P2RX2, CDH10, SLC1A6, RAB2A, GABRB1, CACNA1A, GABBR2, DPYSL2, GRIA2, SYP, CACNA1D, CPLX2, GAPDH, KCNA1, UBA52, GPM6A, HTT, ATP6V1G2, CHRNA4, KCNA2, SEPTIN7, DOC2A, CNTN5, SYT1, ATP2B3, DBNL, RPS27, PPP1CC, MAGI1, RAB3B, PTPRD, GDI1, LRFN2, PFN1, ATP2B2, ITSN1, CACNA1C, SYN1, SNAP91, SLC10A4, SYT4, NRG1, KCNC2, SNCA, RIMS1, SNX16, GABRA2, HCN1, SLC17A8, SLC6A9, EFNB3, GIPC1, P2RX3, SPTBN2, BIN1, VAPA, RAB14, DNM1L, RPLP2, KCNJ8, OPRD1, KCNJ11, PICALM, RPL27, CDH9, EFNB2, TPRG1L, SYT11, YWHAG, RPL18, PDYN, KCNJ6, ATP6V1H, ADGRL1, CACNB1, SLC18A3, ATP8A1, GRIN2B, FXYD6, ATP6V0D1, RAPH1, RPS26, CTSD, ATP6V1B1, RPS16, APPL1, SLC6A1, ADRA1A, RAB5C, BAIAP2, PSEN2, DGKQ, RPS5, RPL37, RPL22, CNTN1, RPL10, TRIO, CNTNAP2, RPL12, RPS27A, PRKCB, KCNQ5, PPP1CA, UNC13C, RAB33B, CLTC, RPL23, CADPS, MYO6, VAMP4, SYNGR3, SCAMP5, RPLP0, SYT2, RNF216, LRRK2, RPL4, SEC22B, GRIA1, RAB5A, NOS1AP, RTN4R, NCS1, STXBP3, DNM1, HAP1, RPL38, DGKI, SGTA, OPHN1, RPL11, SLC17A7, RPL5, PENK, SV2A, CHRNB2, NEFL, ARL6IP5, SYPL1, KCNA3, SLC22A2, ERBB2, PRKN, NTNG2, SNX4, SYNJ2, RAB27B, GAP43, PCDH15, SLC1A7, RAB7A, CALCRL, SLC17A6, HTR3A, DNAJC6, CADPS2, ITPR3, STX12, ATP6V0C, SYNJ1, CHRM3, PRKCA, CHRM2, PCLO, RGS9, SNAPIN, AP2B1, RPL10A, FZD8, SCRN1, NRXN1, SCG2, CPLX1, HTR2A, RPS12, RPS13, RGS7, ANXA5, STXBP5, PLCB2, CLTB, EXOC3, RAB26, ADORA2A, RIMBP2, SEPTIN6, ATP6V1D, OPRK1, ATP2B4, ATP6V1F, CTNND1, SLC6A3, SNAP25, P2RY1, ANKS1B, AP2S1, SNX9, NCAM1, CTNNB1, NPFF, KCNJ3, EXOC4, RPL7, NCSTN, GAD1, ERC2, RAB6A, DNAJC5, ADCY8, SLC6A5, SYT9, SEPTIN5, ADORA1, NGFR, SH3GL1, ATP1A3, SLC30A3, GRIK5, PCDH17, TNIK, ANO1, IGF1, ADRB1, RAB1A, GRK2, SV2C, SDCBP, CALY, EHD1, DISC1, WFS1, CD2AP, GRIN2A, APBA1, CHRM1, HTR1B, SLC6A4, GNB5, GPER1, RPL35A, ITGA2, RPL37A, ERC1, EPHA4, ATP6V1B2, GABRR1, GRM8, ATP6V1C1, VAMP2, CYTH1, SLC1A2, CPLX3, SST, RIMS2, RAB10, RPL13, SLC32A1, RAB8B, VPS16, CNTN6, HIP1, RAB6B, NR3C2, MAL2, LAMP1, SEPTIN3, RPL13A, RAB5B, ATP6V0E2, RAB4A, GLRA1, PRKCG, RGS7BP, CASK, SCN2A, RPL17, CHRM4, GLRA3, STX6, SYN2, SCN11A, SNPH, RPS15A, STON2, SNAP47, LPAR1, DRD1, DTNBP1, SH3GL2, VAMP1, RPL9, NPY5R, SLC6A2, SLC6A17, NPTN, RPS28, AP2M1, PACSIN1, SGIP1, NECTIN1, MARCKSL1, RPL15, CALCA, P2RX1, CHRNA7, KALRN, RPL36A, PTPRS, KCNC3, CADM3, ARFGEF2, STX1A, PHB2, PHB1, TRIM9, OGT, PPFIBP2, EPHB2, DRD4, GRIN2D, AMPH, P2RY4, HTR1D, NAPA, STXBP1, PRKCE, DOCK1, EPN1, CHRNA6, SV2B, VPS45, PPP1R9A, CLCN3, RAB3A, CACNA1H, ERBB4, PPFIA4, GUCY1B1, NSF, ATP6V0A1, TMEM163, GRIK1, DVL1, GRM7, CPEB2, RAB4B, PTK2B, RPL29, UNC13A, SVOP, GPC4, CNTNAP1, PIP5K1C
Column: elife-78847-supp7.xlsx-SynGO_presynapse-Human_gene_s
Caption: chosen as the reference time point. maSigPro reported 2274 proteins with corresponding adjusted p-values (**Supplementary file 7**)  Protein temporal trajectory analysis and SynGO gene ontology

Genes (525): STXBP5L, DNAJC5, PHB1, CHRNA6, RPLP0, HNRNPAB, SYP, SYT12, ARF6, ATP6V1A, GRK2, CNTNAP4, STXBP3, HAP1, KCNA2, SLC32A1, HSPA8, NPY, WFS1, HTR1D, P2RX2, CPLX3, SYNGR3, RPL37A, ITGA2, CHRM1, RAPH1, CHRM3, SLC17A6, STX1A, ATP6V1B2, RIMS2, DVL1, ANKS1B, GNB5, RPS5, NTNG1, CASK, CNTN5, PPFIBP2, MARCKS, VAMP2, UNC13B, RPS28, RPL15, DOC2A, ANXA5, EPN1, SLC10A4, ARFGAP3, KCNJ8, GRIN2B, HTR1B, PFN2, SYT11, ATP2B3, P2RY1, ADRA1A, SLC1A6, NPY5R, PICK1, PPP1CA, SNX16, DISC1, FMR1, RPS14, RPS27, CACNA1B, DRD5, RPS24, RAB5C, RPL23, ADGRL1, ADCY8, SYNGR1, ATP6AP1, RPS26, CADPS, RAB6A, GRM7, SLC6A9, TRIM9, RPL35A, SH3GL1, CALCA, HTR7, P2RY4, ATP2B2, OPHN1, SCG2, RPL7, CHRNB2, SLC6A5, GRP, RPL23A, CTNNA2, SNAP29, CPLX1, ADAM23, ANO1, CTNNB1, ARHGAP44, RPS12, SEC22B, NAPB, EPHA3, GRIN2A, SLC1A7, DOC2B, DNM3, MARCKSL1, GABRB2, RAB3C, L1CAM, SYN3, HTR2A, RPL18, STX6, RTN4R, PCDH17, DNM1L, SNAP25, SLC6A17, CHRM4, PPP1R9A, AVP, LPAR1, ATP6V1E1, EHD1, RIMBP2, PPP3CC, GRM8, SCN11A, GAPDH, RPL12, ADORA1, GABBR1, RAB27B, SV2A, KCNJ9, SCAMP5, NRXN1, LRFN3, VAMP3, PTN, FXYD6, HTR1A, PRKN, CDH2, HTR3A, SPTBN2, APBB1, SDCBP, RPL35, AP2M1, CTBP2, ROGDI, NSF, KALRN, ACTG1, KCNA3, ATP6V0C, PLCB2, PDYN, GAP43, DRD4, SCN2A, CACNA1E, RAB6B, CDH9, EFNB3, GABRB1, SEPTIN5, GPC4, AMPH, CACNB1, PTPRD, STX12, CACNA1D, CASKIN1, IQSEC2, RPLP2, CSNK2B, SEPTIN7, RPS16, AAK1, OPRM1, GAD2, PRKCE, PHB2, KCNA4, ERBB2, WDR7, CADM3, SLC6A2, ATP6V1H, ITSN1, CLTA, RAB33B, RPL22, AP1G1, CNTN6, SLC18A2, DGKQ, KCNJ6, SYNJ1, PACSIN1, RAB3A, BACE1, RIMS1, RAB3B, ARFGEF2, KCNA1, PCLO, ERBB4, SYN2, SLC17A8, MAL2, PRKCA, RAB11B, BAIAP2, VPS35, RPS11, NEFM, NRG1, ATG9A, SYT5, SGTA, SLC6A4, ATP6V0A1, DNM1, NPFF, APH1A, PNKD, GRIA1, RTN3, PPP1CC, NCS1, RNF216, CADM1, SYT4, PRKACA, SLC1A2, ATP1A3, PPFIA4, NTNG2, YWHAH, ERC2, ADORA2A, DOCK1, NPY2R, GRIK1, NPY1R, KCNC2, SEPTIN3, WLS, SYN1, CNTNAP1, PRRT2, RAB5B, GABRA2, KCNC1, RPL4, DRD1, IGF1, SCRN1, SCN1A, BIN1, CLTC, SV2B, UNC13C, RABEP1, ITGA3, VDAC1, ATP6V1D, AP3D1, DRD2, EFNB2, SLC22A2, RPL38, EXOC3, ATP8A1, GRIA3, PENK, CNR1, TMEM163, GLRA1, VPS33B, NCAM1, CACNA1H, P2RX3, RGS9, SNAP47, RPL27, RPL26, KCNC4, CADPS2, RPH3A, CTSD, GUCY1B1, KCNJ11, PRKCG, CNTNAP2, VPS11, STON2, CACNA2D1, HCN1, CLCN3, PICALM, ATP6AP2, CLTB, CHRNA7, STX16, AP2S1, RAB4A, SCN8A, VAMP1, VPS18, APP, EPHA4, PCDH15, BDNF, GRIA4, RPL34, RAB10, DTNBP1, MAGI1, KCNC3, KCNH1, CAMK2A, ADRB2, APBA1, GDI1, SV2C, GRM4, CACNA1A, P2RY2, FLOT1, NECAP1, SNCA, GPER1, VAMP4, SEPTIN6, GABBR2, RPL36A, GABRR1, DBNL, HTT, DGKI, RPL13, PSEN2, SNAP91, RPL10A, NCSTN, ARL6IP5, OPRD1, GLRA3, RAB14, SNCB, RPL29, SLC30A3, LRRK2, RPL14, RPL9, ATP6V0A4, RAB35, RPL37, CHRM2, RPS6, PTK2B, PSENEN, CPLX2, GRIN2D, ATP6V0D1, RPL24, RPL27A, RPL7A, NECTIN1, NPTN, GRIK5, PIP5K1C, RPL13A, AP2B1, LAMP1, RAB4B, GIPC1, YWHAG, RPS10, RPS15A, MYO6, SLC29A1, PRKCB, SEPTIN8, VAPA, GRIN3B, DMXL2, CALCRL, SYT9, RAB26, RAB7A, RPL28, SYT10, ITPR1, DPYSL2, SLC6A3, GAD1, SNX4, VPS45, ADRA2A, PTPRS, VTI1A, ATP6V0E2, GRM3, ATP2B4, RAB2A, RPL6, PTPRN2, CACNB4, SNPH, SNAPIN, BTBD8, APPL1, GRIN1, SLC6A1, RPL5, OGT, ANO2, SYNJ2, ATP6V1F, FBXO45, OPRK1, SLC6A7, CHRNA4, CD2AP, SYPL1, RPL11, GABRA5, SCN10A, NR3C2, ITPR3, RPL17, CTNND1, RPL36, PFN1, KCNJ3, CACNA1C, UBA52, PPFIA2, RGS7BP, CDH10, SCAMP1, SST, SYNPR, STXBP5, CPEB2, TRIO, VAC14, VPS16, ADRB1, RAB8B, CNTN1, GRK3, ATP2B1, RAB1A, GRIA2, SH3GL2, CALY, NAPA, RPL8, TNIK, RPL32, KCNQ5, GPM6A, CANX, STXBP1, PPFIA3, SYT1, PLAT, ATP6V1G2, SLC2A4, CTBP1, NGFR, P2RX1, SLC6A11, RAB5A, TPRG1L, BSN, SGIP1, RPS27A, EFNB1, FZD8, CYTH1, GABRA3, RGS7, VAMP7, LRFN2, LPAR2, SLC18A3, DNAJC6, UNC13A, ATP6V1B1, GNAI2, SVOP, ERC1, STX7, SLC17A7, ATP6V1G1, FLOT2, HIP1, CALB1, NEFL, C1QBP, RPS13, ATP6V1C1, PSEN1, SNX9, SYT2, CDK5R1, RPL10, EXOC4, SYT7, KCNMA1, EPHB2, NOS1AP, GRIK4
Column: elife-78847-supp7.xlsx-SynGO_presynapse-Human_gene_s_-_symbols
Caption: chosen as the reference time point. maSigPro reported 2274 proteins with corresponding adjusted p-values (**Supplementary file 7**)  Protein temporal trajectory analysis and SynGO gene ontology

Paper: PMC9629834
